Gene lists read by software from the paper's tables and supplementary files (Rummagene). Names were converted to human gene symbols, whatever the organism studied; row order is not kept.

Genes (702): A4GALT AADACL3 ABCB7 ABHD18 ABL1 ABL2 ABRAXAS1 ACTN1 ADA ADIPOR1 AEN AHR AIF1L ALDH4A1 AMOTL2 ANGPTL2 ANKS1A AP1S1 APH1B APP APPL1 ARC AREG ARHGAP11A ARHGAP28 ARHGEF1 ARHGEF4 ARHGEF9 ARID5B ARL5B ARRDC4 ASNS ASPRV1 ATF3 ATF4 ATF7IP ATG2A ATOSA ATP5F1D ATP5PB ATP6V1H AUNIP BACH1 BAG3 BBC3 BCAR1 BCL3 BCL6 BEX2 BFSP1 BHLHE23 BIVM BMAL1 BMPER BOD1L1 BRD4 BRF2 BRPF1 BRWD3 BTF3 BTG1 BTG2 C11orf68 C12orf43 C12orf57 C12orf75 C19orf25 C1QBP C3orf52 C9orf43 CACNA2D3 CALM2 CALM3 CALML3 CAMK1 CAPN5 CBLL1 CBX1 CBX5 CC2D2A CCDC174 CCDC22 CCDC71L CCM2 CCNB1IP1 CCNL1 CCNT1 CCT8 CD19 CDC42EP1 CDK5RAP3 CDKN2AIP CEBPB CEBPG CERCAM CFL1 CHAC1 CHD2 CHRNA10 CIDEC CITED2 CLCF1 CLCN2 CMAS CMPK1 CNST CNTRL COL23A1 COMMD4 COX4I1 CPEB2 CPEB4 CPVL CREBRF CSPP1 CSTF3 CT45A1 CT45A5 CTDSP2 CTH CTNNA1 CUL2 CUTC CWC22 CWC25 CXCL1 CXCL2 CXCL3 CYB561D1 CYB5A CYP1B1 CYP26A1 DAB2 DARS1 DBF4 DDX10 DDX39B DEF8 DEPDC4 DHPS DIDO1 DNAI4 DNAJA1 DNAJB9 DOLK DTD2 DTL DUSP1 DUSP4 DUSP5 DYNC1LI2 EBAG9 EEFSEC EFHD1 EFNA1 EGR1 EIF2B4 EIF3F ELL EMG1 EPB41L1 EPGN ERAP2 EREG ERF ERGIC2 ETF1 ETS2 ETV5 EXOC3L4 EXOC7 EZH1 F3 FABP6 FAM185A FAM241A FAM24B FAM53C FAM78A FANCA FARSB FBRS FBXO8 FBXW10 FCMR FEM1B FGD3 FGD4 FHL2 FKBP1A FKBP2 FLCN FOS FOSB FOSL1 FOXD1 FOXD4 FOXO3 FRMD4B FRMD5 FST FTSJ3 FUBP1 FYRD1 GABARAPL1 GABPB1 GABRE GADD45A GADD45B GATA6 GDF15 GLI2 GLIS2 GOT1 GPATCH2L GPS1 GPT2 GRM4 GRPEL2 GTF2A1 GTF2E2 GTF2F1 GTPBP2 H1-0 H2AC19 H2AC8 H3-3B HAUS1 HECA HES4 HES7 HIRIP3 HKDC1 HMBOX1 HMG20B HMGB2 HMOX1 HNRNPC HNRNPK HSPA1A HSPA1B HSPA2 HSPA4 HSPB1 HSPB8 HSPBAP1 HYAL1 IDH3B IER2 IER3 IFIT1 IFT122 IKZF5 IL18R1 INAFM1 INF2 INHBA INO80D INTS4 IP6K2 IRF1 ITPK1 ITPKC ITPRIP JMJD1C JMY JUN JUNB JUND KBTBD4 KCNQ2 KDM7A KHDRBS3 KIF1C KIF24 KLF10 KLF11 KLF2 KLF4 KLF5 KLF6 KLF9 KLHL27 KLRG1 KYNU LATS2 LCMT1 LEAP2 LEO1 LIN52 LMO4 LONP1 LONRF3 LPCAT1 LRRC49 LY6E LYG1 LYNX1 MAFF MAFG MAFK MAGEL2 MAGT1 MAP1LC3B MAP2K6 MDM4 MED31 MEGF8 METTL5 MID1IP1 MIPEP MLF2 MLX MORC3 MR1 MRPL37 MRPL43 MRPS28 MT-ND6 MT1F MYL5 MYL9 MZT2A NABP1 NADSYN1 NAGK NBPF6 NCOA7 NDUFA13 NDUFB9 NDUFS6 NEDD9 NEK1 NEURL1 NF1 NFIL3 NFKB1 NFYA NHS NIF3L1 NKTR NOD1 NR1D2 NR2C2AP NR3C1 NR4A1 NR4A3 NREP NSFL1C NTHL1 NUAK2 NUCB1 NUDT7 NUP37 NUP58 NUPR1 NUTF2 OGDH OGFR ORC2 OSBPL10 OTUD1 P4HA2 PABIR3 PARD6B PARP6 PCDHB2 PCYOX1 PDE9A PDIA5 PDK4 PDRG1 PEA15 PER1 PFKFB2 PGAM1 PHC2 PHF11 PI4K2A PIGA PIGL PIK3R1 PIM1 PIM3 PIP4P1 PKDCC PLAAT5 PLEKHG5 PLK3 PMAIP1 PNRC1 POFUT3 POFUT4 POGLUT2 POGZ POLR3B POLR3D POTEF PPDPF PPFIBP1 PPIL1 PPM1A PPM1D PPP1R15A PRELID3A PREP PSMA4 PSMB5 PSMC4 PSMC6 PSMD5 PSMD6 PTPRH PTTG1IP PUS3 R3HCC1L RAB13 RAB37 RABEPK RABL2A RAD23B RANBP1 RANBP9 RASSF1 RBAK-RBAKDN RBM25 RBM43 RBMX RECQL5 REL REM2 RGS16 RGS2 RHBDL1 RHEBL1 RHOB RIMBP3 RMI2 RND3 RNF10 RNF112 RNF138 RNF44 RPA1 RPL9 RPS14 RPS17 RPS29 RPS3A RPS6KA5 RRN3 RSRC2 RSU1 RTN4IP1 RTTN RUNX1 RXRA SACK1H SACS SAT1 SCAF8 SDHA SDIM1 SELENOK SERTAD3 SERTAD4 SESN2 SETD7 SFPQ SFXN5 SH3BP4 SIAH1 SIN3A SINHCAF SIRAL2 SIRT5 SKIDA1 SKP2 SLC16A6 SLC19A2 SLC1A3 SLC37A1 SLC38A2 SLC5A12 SLC6A9 SLC7A11 SMAD6 SMAD7 SMC1A SMOX SNAPC1 SNRNP35 SOCS6 SP2 SP4 SPAG7 SPATA2L SPATA33 SPINK5 SPRY4 SPRYD3 SRRT SRSF8 SSR1 ST13 ST7L STC2 STEAP1 STEAP1B STIP1 STMN1 STX1A STX8 STXBP6 STYXL1 SUB1 SUGT1 SURF2 SURF6 SYTL1 TAF1D TAF4B TAF8 TALDO1 TANC2 TARBP1 TBC1D10A TBXAS1 TCIM TCP1 TET1 TET2 TFE3 TGIF1 THAP9 THSD1 TIPARP TLCD4-RWDD3 TMEM117 TMEM184B TMEM191B TMEM230 TMEM237 TMEM242 TMEM268 TNFAIP3 TNFRSF10B TNRC6C TOP3A TOPORS TOR2A TPM1 TPRA1 TPTE TRAF3IP2 TRAF6 TRAPPC2L TRAPPC3 TRAPPC6A TRIB3 TRIM11 TRIM27 TRIM39 TRIM68 TRIML2 TRMT61A TSC22D1 TSC22D2 TSC22D3 TSR3 TTC12 TTC28 TTC8 TUBB4B TWF2 TXNL4B TYMS UBALD1 UBALD2 UBXN1 UCHL3 UEVLD ULBP3 ULK1 UQCC5 URB2 USP31 USP36 USP37 USP7 VEGFA VGF VPS26A WARS2 WASHC3 WDR33 WEE1 WHAMM WNT5A WRNIP1 WTAP XBP1 XRCC3 YAF2 YBEY YIPF5 YJEFN3 YJU2B YOD1 YPEL5 ZBTB17 ZBTB21 ZBTB24 ZBTB40 ZBTB43 ZBTB5 ZBTB7B ZC3H12C ZC3HAV1 ZCCHC3 ZCCHC8 ZFP3 ZFP36 ZFP36L1 ZFP69B ZFP82 ZMYM5 ZNF10 ZNF12 ZNF136 ZNF138 ZNF155 ZNF16 ZNF160 ZNF165 ZNF181 ZNF182 ZNF184 ZNF200 ZNF212 ZNF215 ZNF226 ZNF227 ZNF26 ZNF263 ZNF274 ZNF281 ZNF283 ZNF284 ZNF300 ZNF317 ZNF331 ZNF345 ZNF350 ZNF367 ZNF383 ZNF391 ZNF394 ZNF416 ZNF420 ZNF430 ZNF432 ZNF441 ZNF446 ZNF473 ZNF48 ZNF484 ZNF511 ZNF529 ZNF530 ZNF548 ZNF557 ZNF562 ZNF566 ZNF567 ZNF57 ZNF597 ZNF600 ZNF615 ZNF670 ZNF672 ZNF684 ZNF697 ZNF7 ZNF700 ZNF732 ZNF766 ZNF774 ZNF775 ZNF777 ZNF783 ZNF787 ZNF816 ZNF84 ZNF841 ZNF844 ZNF845 ZNG1E ZSCAN12 ZSCAN21 ZSCAN29 ZSWIM9
Column: pone.0172399.s001.xlsx-Foglio1-Unnamed_3
Caption: we found that there were hundreds of genes differentially regulated across the different conditions (**S1 Table**)  Differentially expressed mRNA transcripts.The 6 lists correspond to the same 6 comparisons shown in the Venn diagrams of Fig 2. Transcripts were selected, on filtered dataset (see Methods) by a combination of fold change and moderated T-test thresholds by the R-Bioconductor tool Limma (p-value<0.05; |Log2 fold-change ratio| >0.56 equivalent to 1.5 fold in linear scale).(XLSX)  Click here for additional data file

Genes (599): AARS1 ABCB7 ABHD18 ABL1 ABL2 ACAT1 ADA ADIPOR1 ADM AEN AKR1C3 ALDH4A1 AMOTL2 ANKRD42 AP1S1 APH1B APOL4 APP ARAP2 ARC ARHGAP11A ARHGEF1 ARID5A ARL5B ARRDC4 ASNS ATAD2B ATF3 ATF4 ATP5F1D ATP5PB ATP6V1H AUNIP BACH1 BANP BBC3 BBS12 BCL3 BCL6 BDNF BEX2 BFSP1 BLTP3A BMP2 BOD1L1 BRD4 BRF2 BRPF1 BTF3 BTG1 BTG2 C12orf43 C12orf57 C12orf75 C19orf44 C1QBP C3orf52 C4BPB C9orf43 CALM2 CALM3 CALML3 CAMK1 CAPN5 CAV2 CBLL1 CBX1 CBX5 CCDC174 CCDC22 CCDC71L CCDC88C CCM2 CCNB1IP1 CCNL1 CCNT1 CD19 CDC42EP1 CDK20 CDK5R1 CDK5RAP3 CDKN2AIP CDT1 CEBPB CEBPG CFAP96 CFL1 CGREF1 CHAC1 CHD2 CIDEC CITED2 CLCF1 CLCN2 CLDN1 CMAS CMPK1 COMMD4 COX4I1 CPEB2 CPVL CREBRF CSPP1 CSTF3 CT45A1 CT45A5 CTDSP2 CTH CTNNA1 CUL2 CUTC CWC22 CWC25 CXCL1 CXCL2 CXCL3 CYB5A CYTH1 DAB2 DARS1 DBF4 DDX10 DDX39B DEF8 DGUOK DHPS DIDO1 DNAI4 DNAJA1 DNAJB2 DNAJB9 DOCK10 DOLK DOP1A DTD2 DTL DUSP4 DUSP5 DYNC1LI2 DYNLT3 E2F2 EBAG9 EEFSEC EFHD1 EGR1 EIF1AY EIF3F EIF4A1 ELL3 EMG1 ERAP2 ERCC6L EREG ERF ERGIC2 ETF1 ETS2 EXOC3L4 F3 FABP6 FAM185A FAM193A FAM24B FAM53C FARSB FCMR FGF2 FGFBP1 FHL2 FKBP2 FLVCR2 FOS FOSB FOSL1 FOXD1 FOXO3 FRMD6 FST FTSJ3 FXR1 FYRD1 GABARAPL1 GADD45A GADD45B GATA3 GATA6 GDF15 GET1 GJC1 GLIS2 GOSR2 GPATCH2L GPS1 GPT2 GRB10 GRPEL2 GTF2A1 GTF2E2 GTF2F1 GTPBP2 H1-0 H1-10 H2AC19 H2AC8 H3-3B HAUS1 HECA HES4 HIRIP3 HNRNPC HOXB9 HPF1 HSPA1A HSPA1B HSPA2 HSPA4 HYAL1 IDH3B IER2 IER3 IFIT1 IKZF5 IL18R1 INF2 INHBA INO80D INTS4 IRAK2 IRF1 ITPK1 JUN JUNB JUND KBTBD4 KCNMB3 KCNQ2 KDM7A KIF24 KLF10 KLF11 KLF2 KLF4 KLF5 KLF6 KLHL18 KLHL27 KRT83 KYNU LAMP2 LARP6 LARP7 LCMT1 LEO1 LRRC49 LY6E MAFF MAFK MAGT1 MB21D2 MCPH1 MDM4 MEGF8 MEIS1 METTL5 MICAL3 MID1IP1 MIPEP MKX MLF2 MLX MORC3 MRGPRF MRPL37 MRPL43 MRPS28 MRTFA MYH9 MYL5 MYNN NABP1 NADSYN1 NAGK NDUFA13 NDUFB9 NDUFS6 NEDD9 NEK1 NEURL1 NFIL3 NFKB1 NFKBIB NFKBIE NIF3L1 NKTR NOD1 NR4A1 NREP NRG1 NSFL1C NTHL1 NUAK2 NUDT7 NUP37 NUP58 NUPR1 NUTF2 OGA ORC2 OTUD1 OTUD7B P4HA2 PABIR3 PARP6 PCDHB2 PCNX4 PDE4B PDE9A PDIA5 PDRG1 PHF11 PI4K2A PIGL PIM1 PIM3 PIP4P1 PKD1 PLD6 PLK3 PMAIP1 PNRC1 POGLUT2 POLR3B PPDPF PPFIBP1 PPIL1 PPM1D PPP1R15A PPP4C PRELID3A PSMA4 PSMB5 PSMC4 PSMC6 PSMD5 PSMD6 PTTG1IP QTRT2 R3HCC1L RAB13 RABEPK RABL2A RANBP1 RANBP9 RAPH1 RARA RASAL2 RASSF1 RBM25 RBMX RECQL5 RFX1 RGS16 RGS2 RHEBL1 RHOB RND3 RNF10 RNF138 RPA1 RPL13 RPL9 RPS14 RPS29 RPS3A RRP8 RSRC2 RSU1 RTN4IP1 RUNX1 RXRA SACS SAMD4A SCAF8 SDHA SDIM1 SELENOK SELENOT SESN2 SETD7 SFPQ SGK1 SH3BP4 SINHCAF SIRAL2 SIRT5 SKIDA1 SKP2 SLC37A1 SLC38A2 SLC6A9 SMC1A SMOX SNRNP35 SPAG7 SPATA2L SPINK5 SPRY4 SPRYD3 SRGAP1 SRRT SRSF8 ST13 STC2 STEAP1 STEAP1B STIP1 STMN1 STX8 STYXL1 SUB1 SUGT1 SURF2 SURF6 SYNJ1 TAF1A TAF1D TALDO1 TANC2 TARBP1 TBC1D10A TBX2 TBXAS1 TCIM TCP1 TFE3 TGIF1 THSD1 TLCD4-RWDD3 TM2D1 TMEM184B TMEM191B TMEM237 TMEM268 TMEM79 TNFAIP3 TNFRSF10B TNRC6C TOP3A TPM1 TPRA1 TPTE TRAF3IP2 TRAPPC2L TRAPPC3 TRAPPC6A TRERF1 TRIB1 TRIB3 TRIM27 TRIM35 TRIM39 TRIML2 TRMT61A TSC22D1 TSC22D2 TSC22D3 TSR3 TTC12 TTC8 TUBB4B TUBB8 TXNL4B U2SURP UBALD2 UBXN1 UBXN8 UCHL3 ULK1 UPF1 UQCC5 USP31 USP36 USP37 UTP23 VEGFA VGF VPS26A WARS2 WASHC3 WDR12 WDR33 WEE1 WHAMM WNT5A WRNIP1 XBP1 XRCC3 YAF2 YBEY YIPF5 YJU2B YOD1 YPEL5 ZBTB17 ZBTB21 ZBTB24 ZBTB40 ZBTB43 ZBTB48 ZBTB5 ZBTB8A ZC3H12C ZC3HAV1 ZCCHC8 ZDHHC17 ZFP3 ZFP36 ZFP36L1 ZFP69B ZFP82 ZFX ZMYM5 ZNF12 ZNF136 ZNF16 ZNF165 ZNF180 ZNF181 ZNF182 ZNF184 ZNF2 ZNF200 ZNF212 ZNF215 ZNF226 ZNF227 ZNF26 ZNF263 ZNF274 ZNF281 ZNF283 ZNF284 ZNF317 ZNF331 ZNF345 ZNF350 ZNF367 ZNF383 ZNF391 ZNF394 ZNF398 ZNF407 ZNF416 ZNF420 ZNF432 ZNF441 ZNF473 ZNF48 ZNF484 ZNF501 ZNF527 ZNF529 ZNF530 ZNF543 ZNF548 ZNF557 ZNF562 ZNF566 ZNF567 ZNF569 ZNF57 ZNF584 ZNF585A ZNF586 ZNF597 ZNF614 ZNF615 ZNF628 ZNF670 ZNF672 ZNF697 ZNF7 ZNF700 ZNF766 ZNF777 ZNF783 ZNF787 ZNF805 ZNF84 ZNF841 ZNF844 ZNF845 ZNG1E ZNHIT6 ZSCAN12 ZSCAN20 ZSCAN21 ZSCAN29 ZSWIM9
Column: pone.0172399.s001.xlsx-Foglio1-Unnamed_11

Genes (715): AARS1 ABCB7 ABHD18 ABL2 ACTN1 ACTR3C ADA ADAM21 ADIPOR1 ADPRM ADSS1 AEN AHR AIF1L AMOTL2 ANGPTL2 ANKRD26 ANKRD42 AP1S1 AP3S2 APOBEC3C APOL4 APP ARC AREG ARHGAP11A ARHGEF1 ARID5B ARL13B ARL5B ARMCX3 ARMH4 ARRDC4 ASB3 ASNS ASPRV1 ATF3 ATF4 ATP5F1D ATP5PB AUNIP BACH1 BAG3 BBC3 BCL3 BCL6 BCOR BEND3 BEX2 BFSP1 BIVM BLTP3A BLVRB BMAL1 BMP2 BOD1L1 BRF2 BRPF1 BRWD3 BTBD3 BTF3 BTF3L4 BTG1 BTG2 BTN3A2 C12orf43 C12orf57 C12orf75 C17orf107 C18orf21 C1QBP C2orf68 C3orf52 C4BPB C5orf34 C6orf120 C9orf43 CACYBP CALM3 CALML3 CAMK1 CAPN5 CARS1 CBFA2T2 CBX1 CBX5 CC2D2A CCDC124 CCDC174 CCDC71L CCM2 CCNB1IP1 CCNE2 CCNL1 CCNT1 CD19 CD81 CDK5RAP3 CDKN2AIP CDR2 CEBPB CEBPG CEP152 CEPT1 CERK CFAP96 CFL1 CHAC1 CHD2 CHERP CIBAR1 CIDEC CITED2 CLCF1 CLCN2 CLEC2D CMAS CMPK1 CNTRL COL4A5 COMMD4 COX4I1 CPVL CREBRF CSPP1 CSTF3 CT45A1 CT45A5 CT83 CTDSP2 CTH CTNNA1 CTNNAL1 CUTC CWC22 CWC25 CXCL1 CXCL2 CXCL3 CYB561D1 CYB5A CYP1B1 CYP2R1 CYTH2 DAB2 DARS1 DBF4 DBR1 DCLK1 DCLRE1C DCPH1 DDX10 DDX17 DDX39B DEF8 DENND11 DGUOK DHPS DHX8 DIDO1 DMXL1 DNAI4 DNAJB2 DNAJC5 DOCK10 DOCK11 DRICH1 DTL DUSP4 DUSP5 DYNLL1 EBAG9 EEF1AKMT3 EEFSEC EFCAB11 EFHD1 EGR1 EHMT1 EIF3K EIF4H ELK3 ELL EMC4 EMG1 ERAP2 EREG ERGIC2 ETF1 ETS2 EVA1C EVL EXOC3L4 EXOC8 FABP6 FAM114A1 FAM24B FAM53C FAM78A FAS FBRSL1 FBXL8 FBXO8 FBXW10 FCGBP FCMR FHL2 FKBP2 FOS FOSB FOXD1 FOXO3 FRMD4B FST FTSJ3 FUBP1 FYRD1 GABARAPL1 GABRE GADD45A GADD45B GATA3 GATA6 GDF1 GDF15 GET1 GINM1 GINS3 GLS GLYR1 GON4L GPR135 GPR158 GPS1 GPT2 GRAMD4 GRK6 GRPEL2 GSG1 GTF2A1 GTF2F1 GTPBP2 H1-0 H1-10 H2AC19 H3-3B HAUS1 HCFC2 HDAC8 HECA HES4 HIRIP3 HKDC1 HMBOX1 HMGB2 HNRNPC HPF1 HSP90AA1 HSP90AB1 HSPA1A HSPA1B HSPA2 HSPA4 HSPB1 HYAL1 HYKK HYPK IDH3B IER2 IER3 IFIT1 IFT38 IGFBP1 IKZF5 IL13RA1 INF2 INHBA IP6K2 IRF1 IRS2 ISY1 ITGB1 ITPK1 ITPKC ITPRIP JUN JUNB JUND KBTBD4 KCNQ2 KHDRBS3 KIF23 KIF24 KLF10 KLF11 KLF2 KLF4 KLF5 KLF6 KLHL27 KRI1 KYNU LARP7 LCMT1 LEO1 LNPK LONP1 LRRC49 LYG1 MAFF MAFK MALSU1 MANEA MAPKAP1 MB21D2 MCM5 MDM4 MED10 MEIS1 METTL21A METTL5 MEX3C MID1IP1 MIPEP MIPOL1 MIX23 MKX MLF2 MOB4 MOSMO MOV10 MRPL19 MRPL24 MRPL37 MRPS21 MRPS34 MYL5 MYL9 MYNN MZT2A NAA16 NABP1 NADSYN1 NBPF6 NDUFA13 NDUFA6 NDUFB11 NDUFB9 NEDD9 NEK1 NFIL3 NFKB1 NFYA NKTR NOD1 NOL10 NR2C2 NR3C1 NR4A1 NR4A3 NRG1 NSFL1C NTHL1 NTPCR NUAK2 NUDT7 NUP37 NUP58 NUPR1 OSBPL10 OTUD1 P4HA2 PABIR3 PABPC1L PCDHB2 PCMT1 PCNX4 PDAP1 PDE4B PDE9A PDIA5 PDK4 PDRG1 PER1 PFKM PHF11 PIBF1 PIM1 PIM3 PIP4P1 PKDCC PLA2R1 PLAAT5 PLK3 PMAIP1 PMS2 PNRC1 POLR1G POLR3C POTEB POTEE PPARG PPDPF PPFIBP1 PPHLN1 PPIL1 PPM1A PPP1R15A PPP4C PPP6C PRKRA PSMB5 PSMC4 PSMC6 PSMD5 PSMD6 PTPRH PTTG1IP PUS3 RAB13 RAB37 RABEPK RABL2A RAD23B RANBP1 RANBP9 RASSF1 RBM12B RBM25 RECQL5 REL RGS16 RGS2 RHEBL1 RHOB RHOQ RIC8A RMC1 RND3 RNF10 RNF138 RNF169 RNF19A RNF207 RPA1 RPA2 RPL28 RPL35 RPL9 RPS14 RPS3A RSRC2 RUNX1 RXRA SACK1H SACS SAMD4A SAT1 SBDS SCAF8 SCYL2 SDHA SDIM1 SEC23B SEC31A SEL1L SELENOK SEPTIN6 SESN2 SETDB1 SGSM2 SIAH1 SIN3A SIRAL2 SIRT5 SKIDA1 SKP2 SLC16A6 SLC19A2 SLC25A25 SLC37A1 SLC38A2 SLC6A9 SLC9A4 SLX9 SMAD6 SMC1A SMIM13 SMOX SMYD3 SP2 SPAG7 SPATA2L SPATS2L SPEF2 SPINK1 SPINK4 SPINK5 SPPL2A SPRTN SPRYD3 SRP19 SRRT SRSF7 ST13 ST8SIA5 STAT3 STC2 STEAP1 STEAP1B STIP1 STMN1 STX8 SUB1 SUFU SUGT1 SURF6 SYBU SZT2 TACC2 TAF1A TALDO1 TANC2 TANK TARBP1 TATDN1 TBCC TBL1XR1 TBXAS1 TCIM TCP1 TET1 TFE3 TFPT TGFBR2 TGIF1 THAP1 THUMPD2 THUMPD3 TJP1 TLCD4-RWDD3 TM2D1 TMEM167A TMEM184B TMEM191B TMEM222 TMEM237 TMEM25 TMEM268 TMEM41B TNFAIP3 TNFRSF10A TNPO3 TOP3A TOPORS TP53BP2 TPM1 TPRA1 TPTE TRAF3IP2 TRAPPC2L TRAPPC3 TRIB1 TRIB3 TRIM27 TRIM39 TRIM41 TRIML2 TRMT61A TRPC6 TRPS1 TSC22D1 TSC22D3 TSLIG2 TTC12 TTC28 TTC8 TUBB TXNL1 TXNL4B TYMS UBALD2 UBXN1 UBXN8 UCHL3 UGGT2 ULK1 UQCC5 UQCRQ USP3 USP36 USP37 USP8 UTP4 VASH1 VEGFD VGF VPS26A VPS29 WARS2 WASHC3 WDR12 WDR33 WDR41 WDR74 WDR83 WEE1 WHAMM WNT5A WRNIP1 WWTR1 XBP1 XRCC2 YAF2 YAP1 YARS1 YBEY YJU2B YPEL5 YTHDF2 ZBED11 ZBTB17 ZBTB21 ZBTB43 ZBTB5 ZBTB7B ZBTB8A ZC3H12C ZC3HAV1 ZDBF2 ZDHHC11 ZFP3 ZFP36 ZFP36L1 ZFP69B ZFP82 ZFX ZFYVE9 ZKSCAN5 ZMYM5 ZMYND11 ZNF136 ZNF138 ZNF16 ZNF165 ZNF181 ZNF182 ZNF184 ZNF212 ZNF215 ZNF217 ZNF226 ZNF227 ZNF24 ZNF26 ZNF263 ZNF274 ZNF281 ZNF283 ZNF317 ZNF331 ZNF345 ZNF350 ZNF383 ZNF391 ZNF394 ZNF398 ZNF416 ZNF420 ZNF425 ZNF432 ZNF441 ZNF473 ZNF48 ZNF484 ZNF485 ZNF501 ZNF529 ZNF548 ZNF557 ZNF562 ZNF566 ZNF567 ZNF569 ZNF57 ZNF572 ZNF574 ZNF585A ZNF586 ZNF587 ZNF597 ZNF607 ZNF615 ZNF655 ZNF669 ZNF670 ZNF697 ZNF7 ZNF700 ZNF766 ZNF777 ZNF783 ZNF805 ZNF816 ZNF837 ZNF84 ZNF841 ZNF844 ZNF845 ZNG1E ZNRD2 ZSCAN12 ZSCAN20 ZSCAN21 ZSCAN29 ZSCAN5A
Column: pone.0172399.s001.xlsx-Foglio1-Unnamed_19

Genes (712): AAK1 AARS1 ABCB10 ABCB7 ABHD15 ABHD18 ACBD3 ACSM3 ADA ADARB1 ADD2 ADIPOR1 ADPGK ADTRP AEN AK1 AKAP1 AKAP8L AKNAD1 AKR7A3 ALAS1 ALDH1L2 ALDH4A1 ALKBH8 AMOTL2 ANLN ANTKMT AP1S1 AP3B2 APP ARHGAP11A ARHGAP28 ARHGEF1 ARHGEF3 ARHGEF9 ARRDC4 ASAP2 ASF1B ASNS ASXL2 ATF3 ATF4 ATL2 ATP2A3 ATP5F1D ATP5MC1 ATP5PB BACE2 BAG3 BATF3 BAZ2A BBC3 BCS1L BET1 BEX2 BFSP1 BID BIVM BMP7 BMPER BOD1L1 BRWD3 BTBD7 BTF3 BTG2 C12orf43 C12orf57 C12orf75 C1QBP C1orf174 C1orf52 C4BPB C9orf43 C9orf85 CACNA2D3 CAD CALM2 CALM3 CALML3 CAMK1 CAMKK2 CAMTA1 CAPN5 CAPZA2 CARS1 CAV2 CBX1 CBX5 CC2D1A CCDC174 CCDC22 CCDC25 CCDC28B CCDC51 CCM2 CCNB1IP1 CCNL2 CCS CCSER2 CCT8 CD19 CDC16 CDC42EP2 CDK5RAP2 CDK5RAP3 CDKN1B CDR2 CEBPB CEBPG CERCAM CFAP96 CFL1 CHAC1 CHAMP1 CHEK1 CHMP2A CIDEC CLCN2 CLCN5 CLCN7 CLK3 CMPK1 CNNM3 CNOT6 CNPY2 CNPY4 CNTRL COG6 COMMD4 COPG2 COX4I1 CPVL CRABP1 CREBRF CRIP2 CSF2RA CSNK2A2 CSPP1 CSRNP1 CSTF3 CT45A1 CT45A5 CT83 CTDSP2 CTH CTNNA1 CTNNAL1 CTNND1 CUL2 CUTC CWC22 CXCL1 CXCL2 CXCL3 CYB5A CYP1B1 DAB2 DARS1 DAXX DBF4 DCAF1 DCAF5 DCLK1 DCP1A DDX10 DDX17 DDX39A DDX39B DDX59 DEF8 DGUOK DHODH DHPS DNAI4 DNAJA1 DNAJB9 DNAJC10 DNAJC13 DNAJC21 DOK4 DOLK DROSHA DSCC1 DTD2 DTNBP1 DUSP5 DUSP6 DYNC1LI2 DYNLT3 EBAG9 ECPAS EDC4 EEF1B2 EEIG2 EFCAB14 EFHD1 EGR1 EIF1AX EIF1AY EIF2B4 EIF3F ELL3 EMC2 ENSA EPB41L1 EPB41L5 EPGN ERCC6L EREG ERGIC2 ETF1 ETV4 EXOC3L4 EXOC4 EXOSC1 FAM117A FAM24B FAM25A FAM90A1 FAR1 FARSB FBLIM1 FCMR FERMT2 FGF2 FHL2 FIG4 FJX1 FKBP1A FLCN FOSB FOSL1 FOXL1 FOXO3 FOXQ1 FUBP1 FXR1 FYRD1 GABARAPL1 GADD45A GALNT11 GDF15 GET1 GET3 GGACT GHDC GIN1 GLUD2 GNAZ GOT1 GPS1 GPT2 GRB10 GRK5 GSK3B GTF2A1 GTF2E2 GTF2F1 GTF2IRD1 GTF3A GTPBP2 H1-5 H3-3B H3C2 HAUS1 HDGFL2 HIRIP3 HMBOX1 HMGA2 HMOX1 HNRNPC HNRNPLL HOOK1 HPF1 HPS1 HRK HSDL1 HSP90AB1 HSPA4 HSPB1 HTATIP2 HYAL1 HYI IDH3B IER3 IER3IP1 IFT20 IGFBP1 IL11 IL18R1 INF2 INHBA INTS8 IPO7 ISG15 ITPK1 ITPRIP IWS1 JCAD JUN JUND KAT2B KBTBD4 KCNK1 KDELR3 KDM1A KHDRBS3 KIAA0040 KIAA1217 KIF1C KLF4 KLHL27 KRT83 KYNU LARP6 LCMT1 LEO1 LIN37 LINGO2 LNPEP LNPK LONP1 LPCAT2 LPIN2 LRRC49 LRRC8A LRTOMT LSM10 LSM6 LY6E LYPD6 LYSMD4 LZTS1 M6PR MAFB MAFF MAMLD1 MANEA MAP2K6 MAPK3 MAPK8 MAST4 MBLAC2 MBNL2 MDFI MEIS2 MEX3C MFGE8 MICAL1 MICALL1 MIPEP MLF2 MLLT3 MLST8 MLX MOSPD3 MPHOSPH9 MRPL11 MRPL36 MRPL37 MRPL46 MRPS5 MT1F MTARC1 MTERF4 MTFR1L MTMR1 MYL5 MYL9 NABP1 NADSYN1 NAGK NBN NDUFA13 NDUFB5 NDUFB9 NDUFS6 NEDD4L NEK1 NF1 NFX1 NGEF NIBAN1 NIF3L1 NKD2 NKTR NLE1 NOD1 NOP9 NQO2 NR1D1 NRAS NRG1 NRIP3 NSF NSFL1C NSUN4 NT5C NTHL1 NTN4 NUBP2 NUP37 NUPR1 NUTF2 ODAD4 ODC1 OGFRL1 ORC2 OSBPL6 OSER1 OTULINL PABIR3 PAPSS1 PAQR5 PARP6 PCDHB2 PCOLCE2 PDE10A PDE4D PDE9A PDGFRL PDIA5 PDPK1 PGBD4 PHC2 PHKG2 PHLDA1 PIP4P1 PKDCC PKIG PLAC8 PLEKHM1 PLEKHM2 PLIN2 PLOD1 PLP2 PMAIP1 PNISR POFUT4 POMGNT2 PPAT PPDPF PPFIA1 PPFIBP1 PPIL1 PPP1CC PPP1R15A PPP1R9A PREP PRKAA1 PRKAR2B PRKCSH PRMT1 PRPF40A PRRG4 PRSS36 PSMA4 PSMB5 PSMC4 PSMC6 PSMD10 PSMD14 PSMD5 PSMD6 PTPN9 PTTG1IP PUS3 PVR PXDC1 PYCR2 QRSL1 QSOX1 RAB13 RAB20 RAB5B RABEP1 RABGAP1L RABL2A RAD23B RAD54L2 RALY RANBP1 RANBP9 RAPH1 RBM25 RBMX RBPMS RDX RFC1 RFC5 RFNG RHEBL1 RHOB RIC8A RIOK3 RMDN3 RNF10 RNF112 RNF2 RPA1 RPL13 RPL36A-HNRNPH2 RPL9 RPS3A RPS6KA5 RRP15 RTN4IP1 RUNX1 RXRA SACK1A SACK1H SACS SAP30L SAT1 SBDS SCAND1 SCRN1 SDHA SDIM1 SEC24A SELENOK SELENOT SENP5 SERP1 SESN2 SETD6 SF3B2 SH3BP4 SH3PXD2A SHLD2 SHROOM1 SIRAL2 SIRT5 SKP2 SLC10A7 SLC12A9 SLC1A3 SLC25A20 SLC35F2 SLC37A1 SLC38A2 SLC41A1 SLC66A1 SLC6A9 SLC7A11 SMAD2 SMARCA2 SMC1A SMOX SNAPC1 SNRNP35 SNX9 SOAT1 SOS2 SOWAHC SPAG7 SPEF1 SPIN1 SPINK1 SPINK5 SPRY2 SPRY4 SPRYD3 SRRT ST13 STC2 STEAP1 STEAP1B STIP1 STN1 STOML2 STX8 STXBP6 STYXL1 SUB1 SUGT1 SUMO1 SUN2 SURF2 SVBP SWI5 TACC2 TAF9 TAL2 TALDO1 TARBP1 TAX1BP1 TBC1D23 TBC1D7 TBPL1 TBXAS1 TCP1 TES THAP4 THNSL2 THOC3 THOC5 TIAM2 TLCD4-RWDD3 TLE1 TM2D1 TMEM147 TMEM17 TMEM184B TMEM184C TMEM191B TMEM198 TMEM208 TMEM237 TMEM268 TMEM50A TMT1A TNFAIP3 TNFRSF10D TNFSF10 TOGARAM1 TPM1 TPTE TRA2A TRAF3IP2 TRAPPC2L TRAPPC3 TRAPPC4 TRIB3 TRIM21 TRIM27 TRIM39-RPP21 TRMT11 TRMT61B TSC22D1 TSC22D3 TSR3 TTC12 TTC28 TTC8 TUBA1A TUBA1C TUBB TUBB4B TUBB8 TWF2 TYMS U2SURP UBALD2 UBXN11 UBXN8 UCHL3 ULK1 UNC5B UPRT UQCC5 USP31 USP36 UTP6 UTRN VCF2 VGF VLDLR VMA12 VPS26A VPS50 VRK1 WARS2 WASHC3 WDR12 WDR26 WDR44 WDR45 WLS WNT5A WRNIP1 XBP1 XDH XRCC4 YAF2 YARS1 YBEY YBX1 YIPF5 YPEL5 ZBTB38 ZBTB48 ZC3H13 ZC3H7B ZCCHC4 ZDHHC17 ZDHHC18 ZDHHC20 ZFP3 ZFP36L1 ZNF16 ZNF165 ZNF264 ZNF3 ZNF326 ZNF350 ZNF358 ZNF420 ZNF469 ZNF486 ZNF501 ZNF577 ZNF580 ZNF777 ZNF837 ZNFX1 ZNG1E ZNRF3 ZSCAN21 ZSCAN29 ZSWIM9 ZWINT
Column: pone.0172399.s001.xlsx-Foglio1-Unnamed_27

Genes (626): AAK1 ABCB10 ABCB7 ABHD18 ACTB ACTN1 ADA ADARB1 ADD2 ADIPOR1 AEN AK1 AKAP8L ALAS1 ALDH4A1 ALKBH8 AMOTL1 AMOTL2 ANKRD26 ANTKMT AP1S1 APH1A APP APPL1 ARHGAP11A ARHGAP28 ARHGEF1 ARHGEF9 ARRDC4 ASAP2 ASF1B ASNS ASXL2 ATF3 ATF4 ATP2A3 ATP5F1D ATP5MC1 ATP5PB B3GNT5 B9D1 BACE2 BAG3 BAZ2A BBC3 BCS1L BEX2 BFSP1 BID BIVM BMPER BOD1L1 BRCC3 BRD10 BRWD3 BTBD7 BTF3 BTG2 C12orf43 C12orf57 C12orf75 C18orf32 C1QBP C1orf174 C1orf52 C21orf91 C9orf43 C9orf85 CACNA2D3 CAD CALM2 CALM3 CALML3 CAMK1 CAMKK2 CAMTA1 CAPN5 CARS1 CAV2 CBX1 CBX5 CC2D1A CCDC174 CCDC22 CCDC25 CCDC28B CCDC51 CCM2 CCNB1IP1 CCNL2 CCS CCSER2 CCT8 CD109 CD19 CDC16 CDC42EP2 CDK5RAP2 CDK5RAP3 CDKN1B CDR2 CEBPB CEBPG CERCAM CFAP96 CFL1 CHAC1 CHAMP1 CHMP2A CIDEC CLCN2 CLCN5 CLGN CLIC4 CLK3 CMAS CMPK1 CNNM3 CNOT6 CNPY2 COG6 COMMD4 COPG2 COX4I1 CPEB4 CRABP1 CRYM CSNK2A2 CSPP1 CSRNP1 CSTF3 CT45A1 CT45A5 CT83 CTDSP2 CTH CTNNA1 CTNNAL1 CTNND1 CTSZ CTXN1 CUL2 CUTC CWC22 CXCL1 CXCL2 CXCL3 CYB5A CYP2S1 DARS1 DAXX DBF4 DCAF1 DCAF5 DCLK1 DCP1A DDX10 DDX17 DDX39A DDX39B DDX59 DEF8 DGUOK DHODH DHPS DNAI4 DNAJA1 DNAJC10 DNAJC21 DOCK10 DOK4 DOLK DROSHA DTD2 DTNBP1 DUSP5 DUSP6 DYNC1LI2 DYNLT3 EBAG9 ECPAS EDC4 EEF1B2 EEFSEC EEIG2 EFHD1 EIF1AX EIF2B4 EIF3F ELF3 ELL3 EMC2 ENTPD7 EPB41L1 EPB41L5 EPGN EREG ERGIC2 ETF1 EXOC3 EXOC3L4 EXOC4 EXOSC1 FAM117A FAM24B FAM43A FAR1 FARSB FCMR FGFBP1 FHL2 FIG4 FJX1 FOSB FOXL1 FRMD6 FTH1 FTSJ3 FUBP1 FXR1 FYRD1 GABARAPL1 GAD1 GADD45A GALNT11 GDF15 GET1 GET3 GHDC GNAZ GOT1 GPS1 GPT2 GRB10 GRK5 GSK3B GTF2A1 GTF2E2 GTF2F1 GTF3A GTPBP2 H1-5 H3-3B HAUS1 HDGFL2 HECA HIRIP3 HKDC1 HMBOX1 HMGA2 HNRNPC HNRNPLL HOOK1 HOXB9 HPF1 HSDL1 HSP90AB1 HSPA4 HSPB1 HTATIP2 HYAL1 HYI ID2 IDH3B IER3IP1 IFIT1 IFT122 IL11 IL18R1 INF2 ING1 INHBA IPO7 IRS2 ISG15 ISY1 ITPK1 ITPRIP IWS1 JCAD JPH3 JUN KAT2B KBTBD4 KCTD3 KDM1A KHDRBS3 KIAA0040 KIAA1217 KIF13B KIF1C KLHL27 KMT2C KRT83 KTI12 KYNU LARP6 LCMT1 LEO1 LIN37 LNPEP LNPK LONP1 LPCAT2 LRATD1 LRRC49 LRRC8A LRTOMT LSM6 LY6E LYPD6 LYSMD4 MAFB MAK MAMLD1 MAP2K6 MAPK3 MAPK8 MAPK9 MBNL2 MDFI MED10 MEIS2 MFSD2A MICALL1 MIPEP MIPOL1 MLF2 MLST8 MLX MOSPD3 MPHOSPH9 MRPL11 MRPL36 MRPL37 MRPL46 MTFR1L MYL5 MYL9 MYOF NADSYN1 NAGK NCOR1 NDUFA13 NDUFB9 NDUFS6 NEK1 NEURL1 NF1 NFX1 NIBAN1 NIF3L1 NKTR NOD1 NOL10 NOP9 NR1D1 NRG1 NRIP3 NSFL1C NSUN4 NT5C NTHL1 NTN4 NUDT16 NUP37 NUPR1 NUTF2 ODAD4 ODC1 OGFRL1 ORC2 OSER1 P4HA2 PABIR3 PARP6 PCDHB2 PCOLCE2 PDCD2L PDE10A PDE4D PDE9A PDGFA PDGFRL PDIA5 PGBD4 PHC2 PHKG2 PHLDA1 PIAS1 PKDCC PKIG PLAC8 PLIN2 PLOD1 PLP2 PMAIP1 PNISR POFUT4 POLR3B POLR3G POMGNT2 PPAT PPDPF PPFIBP1 PPIL1 PPP1CC PPP1R15A PPP1R9A PREP PRKAR2B PRKCSH PRMT1 PRPF40A PRSS36 PSAT1 PSMA4 PSMB5 PSMC4 PSMC6 PSMD14 PSMD5 PSMD6 PTPN9 PTTG1IP PUS3 PYCR2 RAB13 RAB26 RAB37 RAB5B RABGAP1L RABL2A RABL6 RAD23B RAD54L2 RALY RANBP1 RANBP9 RASSF4 RBM25 RBMX RBPMS RELB RETSAT RFC1 RGS2 RHEBL1 RHOB RIC8A RIOK3 RMDN3 RND3 RNF10 RNF2 ROBO3 RPA1 RPL13 RPL36A-HNRNPH2 RPS3A RPS6KA5 RRP15 RSL24D1 RTN4IP1 RUNX1 RXRA SACK1A SACK1H SACS SAP30L SAT1 SBDS SCAND1 SDHA SDIM1 SELENOK SENP5 SERP1 SESN2 SETD6 SF3B2 SH3BP4 SH3PXD2A SHLD2 SIRAL2 SIRT5 SKP2 SLC10A7 SLC1A3 SLC20A1 SLC22A15 SLC37A1 SLC38A2 SLC41A1 SLC66A1 SLC67A2 SLC6A9 SLC7A11 SMC1A SMOX SNAPC1 SNRNP35 SOAT1 SOS2 SOWAHC SPAG7 SPIN1 SPINK1 SPRY4 SPRYD3 SPTSSA SRRT ST13 ST6GAL1 STC2 STEAP1 STIP1 STN1 STOML2 STX8 STXBP6 STYXL1 SUB1 SUGT1 SUN2 SURF2 SVBP SWI5 TAF9 TALDO1 TARBP1 TAX1BP1 TBC1D7 TBPL1 TBXAS1 TCP1 THAP4 THOC5 TIAM2 TLCD4-RWDD3 TM2D1 TMEM147 TMEM17 TMEM184B TMEM184C TMEM191B TMEM208 TMEM222 TMEM237 TMEM268 TMEM50A TNFAIP3 TNFRSF10D TPM1 TPTE TRA2A TRAF3IP2 TRAPPC2L TRAPPC3 TRAPPC4 TRIB3 TRIM27 TRIM39-RPP21 TRIM41 TRPC6 TSC22D3 TSR3 TTC12 TTC28 TTC8 TUBA1A TUBA1C TUBB TUBB4B TUBB8 TWF2 TYMS U2SURP UBALD2 UBXN8 UCHL3 UPRT UQCC5 USP36 UTRN VGF VLDLR VMA12 VPS26A WARS2 WASHC3 WASHC4 WDR12 WDR26 WDR44 WDR45 WLS WNT5A WRNIP1 XBP1 XDH YARS1 YBEY YBX1 YIPF5 YPEL5 ZBED11 ZC3H7B ZCCHC4 ZDHHC17 ZDHHC20 ZNF165 ZNF182 ZNF264 ZNF3 ZNF326 ZNF420 ZNF469 ZNF76 ZNF777 ZNFX1 ZNG1E ZNRF3 ZSCAN21 ZSCAN29 ZWINT
Column: pone.0172399.s001.xlsx-Foglio1-Unnamed_35

Genes (925): AAK1 AARS1 ABCA3 ABCA5 ABCB10 ABCB7 ABHD18 ABLIM2 ABLIM3 ACADSB ACAT2 ACBD3 ACSL1 ACTN1 ADA ADARB1 ADIPOR1 ADNP ADPRM ADTRP AHSA1 AIF1L AK2 AKAP1 AKAP8L ALDH1B1 ALDH1L2 ALKBH8 AMOTL2 ANKLE2 ANKRD18B ANTKMT ANTXR1 ANXA2 AOPEP AP1S1 AP1S2 AP3S2 APOBEC3C APP APPL1 AQR ARHGAP11A ARHGEF1 ARHGEF3 ARHGEF9 ARMCX3 ARPC4 ARPC5 ARRDC4 ASAP2 ASB3 ASF1B ASNS ASXL2 ATF3 ATP2A3 ATP2B1 ATP5F1D ATP5PB AVL9 B9D1 BACE2 BAG3 BAZ2A BCL3 BCS1L BEND3 BEX2 BFSP1 BIVM BLMH BLVRB BMP7 BMPER BOD1L1 BRWD3 BTBD3 BTBD7 BTF3 C12orf43 C12orf57 C12orf75 C18orf21 C18orf32 C1QBP C1S C1orf174 C1orf52 C20orf141 C2CD2L C4BPA C4BPB C5orf34 C5orf63 C6orf120 C9orf43 C9orf85 CA13 CACYBP CAD CALM3 CALML3 CAMK1 CAMK2D CAMKK2 CAMTA1 CANX CAPN5 CARS1 CASKIN1 CAV2 CC2D1A CCDC124 CCDC167 CCDC174 CCDC22 CCDC25 CCDC28B CCDC47 CCDC51 CCM2 CCNDBP1 CCNE2 CCNL1 CCNL2 CCSER2 CD19 CD81 CDC16 CDC42EP2 CDK5RAP3 CDR2 CEBPG CENPM CEP152 CEPT1 CERCAM CFAP96 CFL1 CHAC1 CHAMP1 CHCHD5 CHEK1 CHERP CHID1 CHML CHMP2A CHPF2 CHRNA7 CHST7 CIDEC CILK1 CISD1 CLCC1 CLCN2 CLCN3 CLCN5 CLEC2D CLK3 CMAS CMPK1 CNNM3 CNOT6 CNPY2 CNPY4 COASY COG6 COL4A5 COL4A6 COMMD4 COPG2 COQ2 COX17 COX4I1 COX7C CREBRF CSNK2A2 CSPP1 CSRNP1 CSTF3 CT45A1 CT45A5 CT83 CTDSP2 CTH CTNNA1 CTNNAL1 CTNNBL1 CTNND1 CTXN1 CUEDC2 CUL2 CUTC CWC22 CXCL1 CXCL2 CYB5A CYP1B1 CYTH2 DARS1 DAXX DBF4 DBNL DCAF1 DCLK1 DCP1A DCPH1 DDIT4 DDX10 DDX17 DDX39A DDX39B DDX59 DEF8 DELE1 DENND11 DGUOK DHODH DHPS DHX8 DLG1 DMXL1 DNAAF4 DNAI4 DNAJA1 DNAJC13 DNAJC21 DNAJC5 DOCK10 DOCK11 DOCK5 DOK4 DOLK DPP8 DPP9 DRICH1 DROSHA DTD2 DTNBP1 DUS2 DYNC1LI2 DYNLL1 EBAG9 ECPAS EDARADD EDC4 EDEM3 EEF1AKMT3 EEF1B2 EEFSEC EFCAB11 EFCAB14 EFHD1 EHMT1 EIF1AY EIF2B4 EIF3K EIF4H ELF3 ELL3 ELP6 EMC2 EMC4 EMSY ENDOD1 ENSA ENTPD7 EPB41L1 EPB41L2 EPB41L4B EPB41L5 EPGN ERCC6L ERCC6L2 ERGIC2 ERLIN2 ESCO2 ETF1 ETV5 EVA1C EVL EXOC3L4 EXOSC1 EXOSC7 EXOSC8 FAM107B FAM114A2 FAM117A FAM131A FAM149B1 FAM24B FAR1 FAS FASTKD2 FBXO33 FCER1G FCMR FERMT1 FHL2 FJX1 FLAD1 FOS FOXL1 FOXO3 FUBP1 FZD5 G6PC3 GABARAP GADD45A GALNT11 GATAD2A GDF1 GDF15 GET1 GET3 GHDC GINM1 GJB3 GNAZ GOLGA7 GOT1 GPR158 GPS1 GRB10 GRK5 GRK6 GRPEL1 GSG1 GSK3B GSTM1 GTF2E2 GTF2F1 GTF2H2C_2 GTF3A H3-3B HABP4 HAUS1 HAUS7 HBA2 HDGFL2 HDHD2 HIBADH HIRIP3 HKDC1 HLA-A HLA-F HMBOX1 HMGB1 HNRNPA1 HNRNPC HNRNPH2 HNRNPH3 HNRNPLL HOMER1 HPF1 HRK HSD17B4 HSD17B7 HSDL1 HSP90AB1 HSP90B1 HSPA4 HSPB1 HTATIP2 HUS1 HYAL1 HYI HYKK HYOU1 HYPK IDE IDH2 IDH3B IFI27L2 IFI35 IFT122 IFT38 IFT52 IGFBP1 IL11 IL13RA1 IL17RB IL18R1 IL6ST INF2 ING1 INHBA IPO7 IRS2 ISY1 ITGB1 ITPK1 ITPRIP IWS1 JADE2 JCAD JHY JUN KAT2B KBTBD4 KCTD3 KGD4 KIAA1217 KIF1C KIF20A KIF23 KLF4 KLHL27 KMT2C KRI1 KTI12 KYNU LARP4 LARP6 LCMT1 LEPROT LIN37 LINGO2 LMO7 LNPEP LNPK LONP1 LPCAT2 LRRC49 LRRC8A LRTOMT LSM10 LSM6 LY6E LYPD6 LYRM2 LYSMD4 LZTS1 M6PR MAFB MAK MAMLD1 MAP1LC3B MAP2K5 MAPK3 MBLAC2 MBNL2 MED10 MEIS2 METTL25 METTL9 MEX3A MFF MIPEP MISO1 MITD1 MIX23 MKRN1 MLF2 MLST8 MLX MOB4 MOSPD3 MOV10 MPPE1 MRFAP1 MRPL19 MRPL23 MRPL24 MRPL35 MRPL37 MRPL46 MRPS21 MRPS33 MRPS34 MRPS5 MT-ND6 MTA3 MTERF4 MTFR1L MTMR1 MTNAP1 MYEOV MYL5 MYL9 MYOF NABP1 NADSYN1 NAGK NDUFA12 NDUFA13 NDUFA6 NDUFAF2 NDUFB11 NDUFB9 NEDD4L NEK1 NF1 NFX1 NIBAN1 NIF3L1 NIPA1 NIPSNAP2 NKTR NME2 NOD1 NOL10 NOP9 NQO2 NR1D1 NR1H3 NRAS NREP NRG1 NRIP3 NSFL1C NSUN3 NSUN4 NT5C NTHL1 NTN4 NTPCR NUDT16 NUDT2 NUP37 NUP43 NUP62CL NUPR1 NUTF2 ODAD4 ODC1 OGA OGFRL1 OSBPL10 OSBPL6 OSER1 OSTM1 OTULINL PABIR3 PABPN1 PANK3 PAQR5 PCDHB2 PCMT1 PCNX4 PCOLCE2 PDAP1 PDE10A PDE9A PDIA5 PDPK1 PGAM1 PGBD4 PHB1 PHF11 PHKG2 PIBF1 PKDCC PKIG PLAC8 PLCE1 PLIN2 PLOD1 PLP2 PMAIP1 PMS1 PMS2 PNISR PNMA1 PNPLA2 POC5 POFUT4 POGLUT2 POLK POLR1G POLR3G POMGNT2 POTEF PPDPF PPFIA1 PPFIBP1 PPIL1 PPP1CC PPP1R15A PRDX3 PREP PRKAR2A PRKAR2B PRKCSH PRKRA PRMT1 PRPF40A PRRG4 PRTFDC1 PSAT1 PSMB2 PSMB5 PSMC4 PSMC5 PSMC6 PSMD1 PSMD5 PSMD6 PTPN9 PTTG1IP PUS3 QSOX1 RAB13 RAB37 RAB5A RAB5B RABEP1 RABGGTB RABL2A RABL6 RAC1 RAD23B RAD50 RAD54L2 RALGDS RALY RANBP1 RANBP9 RASSF2 RBM12B RBM25 RBMX RBPMS RDX RECQL RFC1 RFC5 RFX5 RHEBL1 RHOB RHOC RHOQ RIC8A RIOK3 RMC1 RMDN3 RNF10 RNF2 RNGTT RO60 ROBO3 RPA1 RPL13 RPL28 RPL35 RPL4 RPL5 RPL7A RPL9 RPN1 RPS11 RPS14 RPS3A RPS9 RRP15 RTN4IP1 RXRA S100A4 SACK1H SACS SAP30L SAT1 SBDS SCAND1 SCNN1A SCRN1 SCYL2 SDHA SDIM1 SEC23B SEC24A SEC31A SEC61A1 SEL1L SELENOK SENP5 SERINC3 SERP1 SERPINB8 SESN2 SETD6 SETDB1 SF3B2 SFTPA2 SH3BP4 SH3BP5 SHLD2 SINHCAF SIRT5 SKP2 SLC10A7 SLC12A9 SLC25A20 SLC30A6 SLC35F3 SLC37A1 SLC38A2 SLC39A11 SLC39A9 SLC41A1 SLC44A1 SLC67A2 SLC6A9 SLC7A11 SLC9A4 SLCO5A1 SLX9 SMAD2 SMARCA2 SMC1A SMIM13 SMN2 SMS SMYD3 SNAPC1 SNRNP35 SNRPC SOAT1 SOS2 SP2 SPAG7 SPATS2L SPEF1 SPEF2 SPIN1 SPIN4 SPINK1 SPINK4 SPINK5 SPOCK2 SPPL2A SPRTN SPRYD3 SRP19 SRR SRRT SRSF7 ST13 ST8SIA5 STAT3 STC2 STEAP1 STEAP1B STIP1 STN1 STOML2 STRC STX8 STXBP1 STXBP6 STYXL1 SUB1 SUGT1 SURF2 SVBP SWI5 TACC2 TAF9 TALDO1 TANC2 TANK TARBP1 TATDN1 TBC1D23 TBC1D7 TBL1XR1 TBPL1 TBXAS1 TCP1 TFPT TFRC TGFBR2 THAP4 THBD THOC1 THOC3 THOC5 THUMPD2 THUMPD3 TIAM2 TIGAR TJP1 TK1 TLCD4-RWDD3 TM2D1 TMEM126B TMEM167A TMEM167B TMEM17 TMEM184B TMEM184C TMEM191B TMEM208 TMEM217 TMEM237 TMEM267 TMEM41B TMEM50A TNFAIP3 TNFRSF10A TNFRSF21 TNPO3 TOGARAM1 TP53BP2 TPM1 TPRKB TPTE TRA2A TRAF3IP2 TRAPPC2L TRAPPC3 TRAPPC4 TRIB3 TRIM27 TRIM32 TRIM39-RPP21 TRIM41 TRIM66 TRMT11 TRMT61B TRPS1 TSC22D3 TSFM TSPYL2 TSR3 TTBK2 TTC12 TTC28 TTC8 TUBA1C TUBB TUBB4B TWF2 TXNDC9 TXNL1 TYMS U2SURP UBE2E3 UBE2L3 UBE2V1 UBN1 UBXN8 UCHL3 UFM1 UGGT2 ULBP2 UNC5B UPRT UQCRQ USP3 USP36 USP8 UTP4 UTRN UXT VGF VLDLR VPS26A VPS26C VPS29 VRK1 WARS2 WASHC3 WDFY3 WDR12 WDR26 WDR41 WDR44 WDR7 WDR74 WDR83 WFS1 WNT5A WRNIP1 XBP1 XRCC2 YAF2 YAP1 YARS1 YBEY YBX1 YIPF5 YTHDF2 YWHAE ZBED11 ZBTB21 ZBTB48 ZCCHC4 ZDHHC12 ZDHHC17 ZFP69B ZFR ZFX ZNF121 ZNF165 ZNF184 ZNF24 ZNF264 ZNF284 ZNF326 ZNF350 ZNF397 ZNF420 ZNF44 ZNF469 ZNF484 ZNF485 ZNF501 ZNF587 ZNF597 ZNF607 ZNF664 ZNF669 ZNF76 ZNF791 ZNF805 ZNFX1 ZNG1E ZNRD2 ZNRF3 ZSCAN29 ZSCAN5A ZWILCH ZWINT
Column: pone.0172399.s001.xlsx-Foglio1-Unnamed_43

Paper: PMC5333825
